Paper: PMC12379103 (part 2 of 2)
Gene lists read by software from the paper's tables and supplementary files (Rummagene). Names were converted to human gene symbols, whatever the organism studied; row order is not kept.

Column: 41598_2025_17105_MOESM5_ESM.xlsx-2542_quantified_proteins-Unnamed_2
Genes (2443): A1BG A2M A2ML1 AACS AAGAB AAMDC AAMP AARS1 AARSD1 ABCE1 ABCF3 ABHD10 ABHD11 ABHD14A ABHD14B ABI1 ABLIM1 ABR ABRACL ABRAXAS2 ACADM ACAP2 ACAT1 ACAT2 ACBD3 ACE ACLY ACO1 ACO2 ACP1 ACP2 ACP3 ACP5 ACSS1 ACSS2 ACTB ACTC1 ACTG1 ACTL6A ACTN1 ACTN4 ACTR10 ACTR1A ACTR1B ACTR2 ACTR3 ACY1 ACYP1 ACYP2 ADAM10 ADAM15 ADAM9 ADD1 ADGRG1 ADGRG6 ADGRV1 ADH1C ADH5 ADH7 ADI1 ADIPOQ ADIRF ADK ADPRH ADPRS ADRM1 ADSL ADSS2 AFDN AFM AFMID AGA AGFG1 AGL AGR2 AGRN AGT AHCY AHCYL1 AHCYL2 AHNAK AHSA1 AHSG AIDA AIFM1 AIMP1 AIMP2 AIP AK1 AK2 AK8 AKAP13 AKR1A1 AKR1B1 AKR1C1 AKR1C2 AKR1C3 AKR7A2 AKT1S1 ALAD ALB ALCAM ALDH16A1 ALDH1A1 ALDH1A3 ALDH1L1 ALDH2 ALDH3A1 ALDH5A1 ALDH7A1 ALDH9A1 ALDOA ALDOC ALPL ALYREF AMBP AMDHD2 AMPD3 AMY1A ANG ANGPT1 ANGPTL1 ANKFY1 ANKRD13A ANKS1A ANO1 ANP32A ANP32B ANP32E ANPEP ANXA1 ANXA11 ANXA2 ANXA3 ANXA4 ANXA5 ANXA6 ANXA7 ANXA8L1 ANXA9 AP1B1 AP1G1 AP1G2 AP1M1 AP1M2 AP1S1 AP2A1 AP2A2 AP2B1 AP2M1 AP2S1 AP3B1 AP3M1 APCDD1L APCS APEH APEX1 APLP2 APOA1 APOA2 APOA4 APOB APOBEC3A APOC1 APOC3 APOD APOE APOH APOL1 APP APPL1 APRT AQP3 AQP5 ARCN1 ARF3 ARF4 ARF5 ARF6 ARFGEF1 ARFIP1 ARG1 ARHGAP1 ARHGAP17 ARHGAP18 ARHGDIA ARHGDIB ARHGEF16 ARHGEF37 ARIH1 ARL1 ARL3 ARL8A ARL8B ARMC1 ARPC1A ARPC1B ARPC2 ARPC3 ARPC4 ARPC5 ARPC5L ARPIN ARRB1 ARRDC1 ARSA ART3 ASAH1 ASL ASMTL ASPG ASPH ASPSCR1 ASS1 ATF6B ATG3 ATG7 ATIC ATM ATOX1 ATP1A1 ATP1B1 ATP5F1A ATP5F1B ATP6AP1 ATP6AP2 ATP6V1A ATP6V1B2 ATP6V1C1 ATP6V1D ATP6V1E1 ATP6V1F ATP6V1G1 ATP6V1H ATRN ATXN10 ATXN7L3B AZGP1 AZU1 B2M B3GALNT1 B3GALT5 B3GAT3 B3GNT2 B3GNT3 B3GNT7 B4GALT1 B4GALT4 B4GAT1 BABAM2 BAG1 BAG3 BAG5 BAG6 BAIAP2 BANF1 BASP1 BAX BBOX1 BCAR1 BCAS1 BCHE BCKDHA BCL2L15 BDH2 BICDL2 BID BKGD BLMH BLVRA BLVRB BMP3 BNC2 BOLA2 BPGM BPI BPNT1 BRCC3 BRK1 BROX BSG BST1 BTBD10 BTD BUB3 BZW1 BZW2 C11orf68 C19orf33 C1GALT1C1 C1QA C1QB C1QBP C1QC C1QTNF1 C1R C1RL C1S C1orf116 C2 C3 C4A C4B C4BPA C4orf33 C5 C6 C6orf132 C7 C8A C8B C8G C9 CA13 CA2 CA8 CAB39 CAB39L CABLES1 CACYBP CAD CADM1 CADM4 CALM1 CALML3 CALML5 CALR CALU CAMK1D CAMK2D CAMK2G CAMP CAND1 CANT1 CANX CAP1 CAPG CAPN1 CAPN13 CAPN2 CAPN5 CAPNS1 CAPNS2 CAPRIN1 CAPS CAPZA1 CAPZA2 CAPZB CARHSP1 CARMIL1 CARS1 CASP1 CASP10 CASP14 CASP3 CASP4 CASP6 CASP7 CASP8 CAST CAT CBFB CBR1 CBR3 CBX3 CC2D1A CCDC124 CCDC25 CCDC43 CCDC6 CCL28 CCS CCT2 CCT3 CCT4 CCT5 CCT6A CCT7 CCT8 CD14 CD2AP CD302 CD44 CD46 CD55 CD58 CD59 CD5L CD63 CD74 CD81 CD82 CD9 CDC37 CDC42 CDC42BPB CDC5L CDH1 CDK5 CDK6 CDKN2C CDV3 CEACAM5 CEACAM7 CERT1 CES1 CFB CFD CFH CFHR1 CFHR2 CFI CFL1 CFL2 CFP CHAD CHI3L1 CHI3L2 CHID1 CHKB CHL1 CHMP2B CHMP3 CHMP4A CHMP4B CHMP5 CHORDC1 CHP1 CHST1 CHST14 CIAO1 CIAPIN1 CIB1 CIRBP CKB CKMT1A CLDN3 CLEC3B CLIC1 CLIC3 CLIC4 CLIC5 CLIC6 CLINT1 CLIP1 CLN5 CLNS1A CLSTN1 CLTA CLTB CLTC CLU CMAS CMBL CMPK1 CMPK2 CNBP CNDP1 CNDP2 CNN2 CNN3 CNOT12 CNP CNPY2 COASY COCH COL14A1 COL18A1 COL6A1 COL9A3 COMMD3 COMP COMT COPA COPB1 COPB2 COPE COPG1 COPS2 COPS3 COPS4 COPS5 COPS6 COPS7A COPS7B COPS8 COPZ1 CORO1A CORO1B CORO1C CORO7 COTL1 CP CPB2 CPD CPN1 CPN2 CPNE1 CPNE3 CPPED1 CPQ CRABP2 CREG1 CRIP1 CRIP2 CRISP2 CRISP3 CRISPLD1 CRK CRKL CRNN CRTAC1 CRYAB CRYL1 CRYM CRYZ CRYZL1 CS CSDE1 CSE1L CSK CSNK1A1 CSNK2A1 CSNK2A2 CSNK2B CSRP1 CST1 CST2 CST3 CST4 CST5 CST6 CSTA CSTB CTBS CTNNA1 CTNNB1 CTNND1 CTPS1 CTPS2 CTSA CTSB CTSC CTSD CTSF CTSG CTSH CTSL CTSO CTSS CTSV CTSZ CTTN CUL1 CUL2 CUL3 CUL4A CUL5 CUTA CXCL1 CXCL10 CXCL17 CXorf38 CYB5R1 CYB5R2 CYB5R3 CYCS CYFIP1 CYRIB CZIB DAG1 DAPP1 DARS1 DAZAP1 DBI DBNL DCAF7 DCAF8 DCD DCPH1 DCPS DCTD DCTN1 DCTN2 DCTN3 DCTN4 DCTN5 DCTPP1 DCUN1D1 DCXR DDAH1 DDAH2 DDB1 DDI2 DDOST DDR1 DDT DDX1 DDX17 DDX19B DDX23 DDX39B DDX3X DDX6 DDX60 DECR1 DEFA1 DENR DERA DFFA DGKA DGLUCY DHRS11 DHX9 DIAPH1 DIAPH2 DIP2B DKC1 DKK4 DLD DLST DMBT1 DNAJA1 DNAJA2 DNAJB1 DNAJB11 DNAJB2 DNAJB9 DNAJC3 DNAJC7 DNASE2 DNER DNM1L DNM2 DNPEP DNPH1 DOHH DPP3 DPP4 DPP7 DPP9 DPYD DPYSL2 DPYSL3 DRG2 DSC1 DSC2 DSC3 DSG1 DSG2 DSP DSTN DTD1 DTX3L DUSP23 DUSP3 DUT DYNC1H1 DYNC1I2 DYNC1LI2 DYNLL1 DYNLRB1 DYNLT3 ECH1 ECHDC1 ECHS1 ECI1 ECM1 ECPAS EDA EDN3 EEA1 EEF1A1 EEF1B2 EEF1D EEF1E1 EEF1G EEF2 EEF2K EFEMP1 EFEMP2 EFHD2 EGF EGFR EHD1 EHD3 EHD4 EIF1 EIF1AY EIF2A EIF2B1 EIF2B3 EIF2B5 EIF2S1 EIF2S2 EIF2S3 EIF3A EIF3B EIF3CL EIF3D EIF3E EIF3F EIF3G EIF3H EIF3I EIF3K EIF3L EIF3M EIF4A1 EIF4A2 EIF4A3 EIF4B EIF4E EIF4G1 EIF4G2 EIF4H EIF5 EIF5A EIF5B EIF6 ELANE ELN ELOB ELOC ELP3 ELP5 EMD EML2 EML3 EML4 ENO1 ENOPH1 ENOSF1 ENPP1 ENPP3 ENPP4 ENSA ENTPD3 ENTPD6 EPB41L1 EPB41L3 EPCAM EPHA4 EPHA7 EPHB4 EPHX2 EPN2 EPPK1 EPRS1 EPS15 EPS8 EPS8L1 EPS8L2 ERAP1 ERAP2 ERH ERI3 ERICH5 ERO1A ERO1B ERP29 ERP44 ESD ESRP1 ETF1 ETFA ETFB ETHE1 EVPL EWSR1 EXOC4 EZR F10 F11 F11R F12 F13B F2 F3 F5 F7 F9 FABP5 FADD FAF1 FAH FAHD2A FAM107B FAM114A1 FAM120A FAM20A FAM3B FAM3C FAM3D FARSB FASN FBL FBLN1 FBLN2 FBLN5 FBP1 FBP2 FBXL8 FBXO2 FBXO22 FBXO3 FBXO7 FCGBP FCN3 FCSK FDCSP FDPS FGA FGB FGG FH FHIT FHL1 FHL2 FIS1 FKBP15 FKBP1A FKBP2 FKBP3 FKBP4 FLG FLG2 FLII FLNA FLNB FMOD FN1 FN3KRP FNBP1 FNTA FNTB FOLH1 FOLR1 FPGT FSCN1 FSTL1 FTH1 FTL FUBP1 FUCA1 FUCA2 FURIN FUT3 FUT6 G3BP1 G6PD GAA GABARAP GALC GALE GALK1 GALK2 GALM GALNS GALNT1 GALNT16 GALNT2 GALNT3 GALNT4 GALNT5 GALNT6 GALNT7 GALT GAN GANAB GAPDH GAPVD1 GARS1 GART GAS6 GATD1 GBA1 GBE1 GBP1 GBP2 GBP4 GC GCA GCHFR GCLC GCN1 GCNT3 GDA GDF5 GDI1 GDI2 GET3 GFPT1 GFUS GGCT GGH GGPS1 GGT6 GIPC1 GLA GLB1 GLB1L GLG1 GLIPR2 GLO1 GLOD4 GLRX GLRX3 GLTP GLUD1 GLUL GM2A GMDS GMFB GMFG GMPPA GMPPB GMPR GMPR2 GMPS GNA11 GNAI1 GNAI2 GNAI3 GNAS GNB1 GNB2 GNE GNG12 GNL1 GNPDA1 GNPDA2 GNPNAT1 GNPTG GNS GOLIM4 GOLM1 GOPC GORASP2 GOT1 GOT2 GP2 GPCPD1 GPD1L GPHN GPI GPM6B GPRC5B GPRC5C GPS1 GPX1 GPX2 GPX3 GPX4 GRB2 GRHPR GRK2 GRN GSDMB GSDMD GSK3A GSK3B GSKIP GSN GSPT1 GSR GSS GSTA2 GSTK1 GSTM1 GSTM2 GSTO1 GSTP1 GSTT1 GSTZ1 GTPBP1 GUK1 GUSB GYG1 GYS1 H1-0 H1-10 H1-4 H1-5 H2AC11 H2AC17 H2AC4 H2BC12 H3-7 H4C1 H4C16 H6PD HABP2 HADH HADHA HADHB HAGH HAPLN3 HARS1 HBA1 HBB HCLS1 HDAC1 HDDC2 HDDC3 HDGF HDHD2 HDLBP HEBP1 HEBP2 HECTD3 HERC4 HEXA HEXB HGD HGS HIBADH HINT1 HINT2 HK1 HLA-A HLA-B HLA-C HLA-DRA HLA-DRB1 HLA-DRB5 HMGA1 HMGB1 HMGB2 HMGB3 HMGCL HMGCS1 HMGN1 HNRNPA0 HNRNPA1 HNRNPA2B1 HNRNPA3 HNRNPAB HNRNPC HNRNPD HNRNPDL HNRNPF HNRNPH1 HNRNPH2 HNRNPH3 HNRNPK HNRNPL HNRNPM HNRNPR HNRNPU HNRNPUL2 HP HP1BP3 HPCAL1 HPR HPRT1 HPX HRG HRNR HS1BP3 HSD17B10 HSD17B8 HSP90AA1 HSP90AB1 HSP90B1 HSPA13 HSPA14 HSPA1A HSPA4 HSPA4L HSPA5 HSPA8 HSPA9 HSPB1 HSPBP1 HSPD1 HSPE1 HSPG2 HSPH1 HTRA1 HUWE1 HYI HYOU1 IAH1 IARS1 IARS2 ICAM1 IDE IDH1 IDH2 IDH3A IDO1 IDS IDUA IFI16 IFI30 IFI35 IFIH1 IFIT1 IFIT3 IFIT5 IFITM1 IFT27 IGBP1 IGF2R IGFALS IGFBP2 IGFBP3 IGFBP4 IGFBP5 IGFBP6 IGFBP7 IGLL1 IGLL5 IGSF8 IL18 IL19 IL1RAP IL1RN IL34 IL6ST ILF2 ILF3 ILK IMPA1 IMPACT IMPDH2 INPP1 INPP4B INSR IPO5 IPO7 IPO9 IQGAP1 IRF6 IRGQ ISG15 ISOC1 ISOC2 IST1 ISYNA1 ITCH ITFG1 ITGBL1 ITIH1 ITIH2 ITIH3 ITIH4 ITPA IVL JCHAIN JMJD7 JPT2 JUP KARS1 KCTD12 KHDRBS1 KHSRP KIAA0319L KIF13B KIF21A KIF5B KLC1 KLHL14 KLK11 KLK6 KLK7 KLKB1 KNG1 KPNA3 KPNA6 KPNB1 KRT1 KRT10 KRT13 KRT14 KRT16 KRT17 KRT18 KRT19 KRT2 KRT23 KRT4 KRT5 KRT6A KRT6B KRT7 KRT74 KRT76 KRT78 KRT8 KRT80 KRT85 KRT9 KTN1 KYNU LACRT LACTB2 LAD1 LAMB2 LAMC1 LAMP1 LAMP2 LAMTOR3 LANCL1 LANCL2 LAP3 LARS1 LASP1 LCAT LCMT1 LCN1 LCN2 LCP1 LDHA LDHB LFNG LGALS1 LGALS3 LGALS3BP LGALS7 LGALS8 LGALS9 LGALSL LGMN LHPP LIFR LIMA1 LIMS1 LIN7C LIPA LIPH LMAN1 LMAN2 LMNA LMO7 LOC102724971 LPO LPP LRATD2 LRBA LRG1 LRIG3 LRP2 LRPAP1 LRRC26 LRRC47 LRRFIP1 LRRFIP2 LSAMP LSM2 LSM3 LSM6 LSM7 LSM8 LSP1 LSR LTA4H LTBP1 LTF LUM LXN LYN LYPD2 LYPD3 LYPLA1 LYPLA2 LYPLAL1 LYSMD2 LYZ LZIC LZTFL1 MACROH2A1 MAGOH MAL2 MAN1A1 MAN1B1 MAN2A1 MAN2A2 MAN2B1 MAN2B2 MANBA MANF MANSC1 MAP1S MAP2K1 MAP2K2 MAP2K3 MAP2K4 MAP4 MAPK1 MAPK13 MAPK14 MAPK3 MAPK9 MAPKAPK2 MAPRE1 MARCKS MARCKSL1 MARK2 MARS1 MAT2A MAT2B MATR3 MB MBL2 MBTPS1 MCCC2 MCFD2 MCTS1 MDH1 MDH2 MDK MDP1 ME1 MELTF MEMO1 MESD METAP1 MFGE8 MGAM2 MGAT1 MGAT2 MGAT5 MGP MGST1 MIA MIA3 MIEN1 MIF MINDY3 MINPP1 MISP MLPH MMP10 MMP16 MMP7 MMP8 MMP9 MNDA MOB1B MOCS2 MOCS3 MOGS MPI MPO MPST MRI1 MSLN MSN MSRA MT1X MTAP MTHFD1 MTMR1 MTPN MUC1 MUC16 MUC4 MUC5AC MUC5B MVB12A MVD MVK MVP MX1 MYD88 MYDGF MYG1 MYH10 MYH14 MYH9 MYL12B MYL6 MYO1C MYO1D MYO5B MYO6 MYOF MZB1 NAA10 NAA15 NACA NADSYN1 NAE1 NAGA NAGK NAGLU NAMPT NANS NAP1L1 NAP1L4 NAPA NAPG NAPRT NARS1 NAT1 NAXD NAXE NCCRP1 NCK1 NCK2 NCKAP1 NCSTN NDRG1 NDRG2 NDRG3 NEBL NECAP1 NECAP2 NECTIN2 NECTIN4 NEDD8 NEK9 NENF NEU1 NFKB1 NFKB2 NHERF1 NHERF2 NHLRC2 NHSL3 NIBAN1 NIBAN2 NIF3L1 NIPSNAP1 NIPSNAP3A NIT1 NIT2 NME1 NME2 NME3 NMI NMRAL1 NMT1 NOL3 NOMO3 NPC2 NPEPL1 NPEPPS NPLOC4 NPNT NPTN NQO1 NQO2 NR2C2AP NRDC NSF NSFL1C NT5C NT5C2 NT5C3A NT5DC1 NT5E NUB1 NUBP1 NUBP2 NUCB1 NUCB2 NUCLEOLIN NUDC NUDCD1 NUDCD2 NUDT18 NUDT2 NUDT21 NUDT3 NUDT5 NUDT9 NUTF2 NXN OAF OAS1 OAS2 OGA OGDH OGFR OLA1 OLFM4 OPLAH OPRPN OPTN ORM1 ORM2 OS9 OSBP OSBPL1A OSGEP OSTF1 OTUB1 OVCA2 OXCT1 OXSR1 P4HB PA2G4 PAAF1 PABPC1 PABPC4 PACSIN2 PACSIN3 PADI1 PADI4 PAFAH1B1 PAFAH1B2 PAFAH1B3 PAICS PAIP1 PAK1 PAK2 PAM PANK2 PANK4 PARK7 PARP4 PAXX PBDC1 PCBD1 PCBD2 PCBP1 PCBP2 PCDH1 PCDHGB7 PCDHGC3 PCK2 PCMT1 PCMTD1 PCNA PCNP PCOLCE PCYT2 PDAP1 PDCD10 PDCD4 PDCD5 PDCD6 PDCD6IP PDE12 PDE6D PDGFC PDHA1 PDHB PDIA3 PDIA4 PDIA6 PDLIM1 PDLIM5 PDXDC1 PDXK PEA15 PEBP1 PEBP4 PEF1 PEPD PFAS PFDN1 PFDN2 PFDN4 PFDN5 PFDN6 PFKFB2 PFKL PFKM PFKP PFN1 PFN2 PGAM1 PGD PGGT1B PGK1 PGK2 PGLS PGLYRP2 PGM1 PGM2 PGM2L1 PGM3 PGP PHB2 PHGDH PHPT1 PHYHD1 PHYKPL PI3 PICALM PIGR PIN1 PIP PIP4K2C PIR PITHD1 PITPNA PITPNB PKM PKP1 PKP3 PLA2G2A PLA2R1 PLAA PLBD2 PLCB3 PLD1 PLD3 PLEC PLEKHA1 PLEKHF2 PLEKHS1 PLG PLIN3 PLOD1 PLOD3 PLPBP PLS1 PLS3 PLTP PLXNB2 PLXNB3 PMM2 PMVK PNP PNPO PODXL POF1B POFUT1 POFUT4 PON1 PON3 PPA1 PPA2 PPCDC PPCS PPIA PPIB PPIC PPIH PPIL1 PPIL3 PPL PPM1A PPM1B PPM1H PPM1L PPME1 PPP1CA PPP1CB PPP1R11 PPP1R13L PPP1R1B PPP1R2 PPP1R7 PPP2CA PPP2CB PPP2R1A PPP2R2A PPP2R5A PPP2R5D PPP2R5E PPP3CA PPP3R1 PPP4C PPP4R1 PPP5C PPP6C PPT1 PRADC1 PRCP PRDX1 PRDX2 PRDX3 PRDX4 PRDX5 PRDX6 PRELP PREP PRKAA1 PRKACA PRKAG1 PRKAR2A PRKCD PRKCI PRKCSH PRKDC PRMT1 PRMT5 PRNP PROM1 PROS1 PRPF19 PRPS1 PRPS2 PRPSAP1 PRPSAP2 PRR27 PRR4 PRRC1 PRSS1 PRSS22 PRSS23 PRSS8 PRTN3 PRUNE1 PRXL2B PSAP PSAPL1 PSAT1 PSCA PSMA1 PSMA2 PSMA3 PSMA4 PSMA5 PSMA6 PSMA7 PSMB1 PSMB10 PSMB2 PSMB3 PSMB4 PSMB6 PSMB7 PSMB8 PSMB9 PSMC1 PSMC2 PSMC3 PSMC4 PSMC5 PSMC6 PSMD1 PSMD10 PSMD11 PSMD12 PSMD13 PSMD14 PSMD2 PSMD3 PSMD4 PSMD5 PSMD6 PSMD7 PSMD8 PSMD9 PSME1 PSME2 PSMF1 PSMG1 PSMG3 PTBP1 PTER PTGDS PTGES PTGES3 PTGR1 PTGR2 PTK2 PTK6 PTK7 PTN PTP4A2 PTPA PTPN11 PTPN13 PTPN6 PTPRF PTPRJ PTPRK PTPRS PTRHD1 PUDP PUF60 PURA PURB PVR PYCARD PYCR3 PYGB PYGL PYM1 PZP QARS1 QDPR QNG1 QPCT QSOX1 RAB10 RAB11B RAB14 RAB18 RAB1A RAB1B RAB21 RAB25 RAB27A RAB27B RAB2A RAB35 RAB3D RAB4A RAB5A RAB5B RAB5C RAB6A RAB7A RAB8A RAB8B RABEP2 RABGGTA RABGGTB RABIF RAC1 RAC2 RACK1 RAD23A RAD23B RALA RALB RALY RAN RANBP1 RANGAP1 RAP1A RAP1B RAP1GDS1 RARRES1 RARRES2 RARS1 RBBP4 RBBP9 RBM3 RBM8A RBMX RBP1 RBP4 RBX1 RCC1 RCC2 RCN1 RDX REL RELA RETN REXO2 RHOA RHOC RHOG RIGI RIPK1 RMDN3 RNASE1 RNASE3 RNASE4 RNASET2 RNF114 RNF7 RNH1 RNPEP RNPS1 RO60 ROCK2 RP2 RPA3 RPIA RPL10 RPL10A RPL11 RPL12 RPL13 RPL13A RPL14 RPL15 RPL17 RPL18 RPL18A RPL19 RPL21 RPL22 RPL23 RPL23A RPL24 RPL26 RPL27 RPL27A RPL29 RPL3 RPL30 RPL31 RPL32 RPL35 RPL36 RPL36A RPL37A RPL4 RPL5 RPL6 RPL7 RPL7A RPL8 RPLP0 RPLP1 RPLP2 RPN2 RPS10 RPS11 RPS12 RPS13 RPS14 RPS15A RPS16 RPS18 RPS19 RPS2 RPS20 RPS21 RPS24 RPS25 RPS27A RPS27L RPS28 RPS3 RPS3A RPS4X RPS5 RPS6 RPS6KA1 RPS6KA3 RPS7 RPS8 RPS9 RPSA RRBP1 RRM2B RSU1 RTCA RTCB RTN4RL1 RTRAF RUFY1 RUVBL1 RUVBL2 RWDD1 RWDD4 S100A10 S100A11 S100A12 S100A13 S100A14 S100A16 S100A2 S100A4 S100A6 S100A7 S100A8 S100A9 S100P SAA1 SAMD9 SAMHD1 SAR1B SARNP SARS1 SBDS SCAMP2 SCARB2 SCEL SCFD1 SCGB1D1 SCGB1D2 SCGB2A1 SCIN SCP2 SCPEP1 SCRN1 SCRN2 SDCBP SDCBP2 SDF4 SDHA SEC13 SEC22B SEC23A SEC23B SEC24A SEC24C SEC24D SEC31A SELENBP1 SELENOF SELENOP SEMA3E SEMA3G SEMA4B SEMG2 SENP8 SEPHS2 SEPTIN11 SEPTIN2 SEPTIN6 SEPTIN7 SEPTIN8 SEPTIN9 SERBP1 SERPINA1 SERPINA3 SERPINA4 SERPINA5 SERPINA6 SERPINA7 SERPINB1 SERPINB10 SERPINB12 SERPINB2 SERPINB3 SERPINB5 SERPINB6 SERPINB8 SERPINB9 SERPINC1 SERPIND1 SERPINF1 SERPINF2 SERPING1 SERPINI1 SET SETD3 SETD7 SEZ6L2 SF3B2 SF3B3 SFN SFPQ SFRP1 SGSH SGTA SH2D4A SH3BGRL SH3BGRL2 SH3BGRL3 SH3GL1 SH3GLB1 SH3GLB2 SH3KBP1 SHBG SHMT1 SHMT2 SHPK SHTN1 SIAE SIL1 SIRT5 SKIC2 SKIC3 SKIC8 SKP1 SLC12A2 SLC13A2 SLC15A2 SLC25A3 SLC25A4 SLC25A5 SLC34A2 SLC38A10 SLC3A2 SLC44A2 SLC5A8 SLC6A14 SLIT3 SLITRK5 SLK SLPI SMAD2 SMAP1 SMOC1 SMPD1 SMPDL3A SMPDL3B SMR3A SMR3B SMS SMYD5 SNAP29 SND1 SNF8 SNRPB SNRPD1 SNRPD3 SNRPE SNU13 SNX1 SNX12 SNX18 SNX2 SNX5 SNX6 SNX9 SOD1 SOD2 SOD3 SORBS2 SORBS3 SORD SORL1 SORT1 SOSTDC1 SPAG1 SPAG9 SPARCL1 SPCS3 SPINT1 SPINT2 SPOCK3 SPR SPRING1 SPRR1B SPRR2A SPRR3 SPTAN1 SPTBN1 SPTBN2 SQOR SRA1 SRC SRI SRM SRP14 SRP68 SRPRA SRSF1 SRSF3 SRSF7 SSB SSBP1 SSH3 ST13 ST14 ST3GAL1 ST3GAL4 ST3GAL6 ST6GAL1 ST6GALNAC6 STAM2 STAMBP STARD10 STAT1 STAT2 STAT3 STAU1 STEAP4 STIM1 STIP1 STK24 STK26 STK3 STK38 STK39 STOM STRAP STUB1 STX3 STX7 STXBP2 STXBP3 STXBP5 SUB1 SUCLG1 SUCLG2 SUGT1 SULF2 SULT1A3 SULT2B1 SUMF1 SUMF2 SUMO1 SUMO2 SWAP70 SYK SYNCRIP SYTL1 SYTL4 TACC2 TACSTD2 TAF15 TAGLN2 TALDO1 TAOK3 TARDBP TARS1 TATDN1 TAX1BP3 TBC1D2 TBCA TBCB TBCD TBL1XR1 TCAF1 TCN1 TCN2 TCP1 TES TF TFF1 TFG TGFB2 TGFBI TGM2 TGM3 TGOLN2 THBS1 THOC3 THOP1 THTPA THUMPD1 THYN1 TIAL1 TIGAR TIMP1 TIMP2 TINAGL1 TIPRL TJP1 TJP2 TJP3 TKFC TKT TLN1 TLR2 TM2D1 TM4SF1 TMED10 TMED3 TMED7 TMEM132A TMEM59 TMEM63A TMOD3 TMPO TMSB10 TMSB4X TNFAIP2 TNFAIP8 TNFRSF19 TNFSF10 TNFSF13 TNPO1 TNPO3 TOLLIP TOM1 TOM1L2 TOR1A TOR1B TOR2A TP53I3 TPD52 TPD52L1 TPD52L2 TPI1 TPK1 TPM1 TPM3 TPM4 TPMT TPP1 TPP2 TPPP TPPP3 TPT1 TRADD TRAFD1 TRAPPC1 TRAPPC5 TRIM16 TRIM21 TRIM25 TRIM26 TRIM29 TRIP10 TRIP6 TRMT112 TRNT1 TSG101 TSKU TSLIG1 TSLIG3B TSLIG3C TSN TSNAX TSPAN1 TST TSTD1 TTC1 TTC38 TTC9 TTLL12 TTR TUBA1C TUBA3E TUBA4A TUBB TUBB1 TUBB2A TUBB2B TUBB4B TUBB6 TUFM TWF1 TWF2 TXN TXNDC12 TXNDC15 TXNDC16 TXNDC17 TXNDC5 TXNL1 TXNRD1 TYMP U2AF2 UAP1 UBA1 UBA2 UBA3 UBA5 UBA6 UBA7 UBE2D3 UBE2F UBE2H UBE2I UBE2K UBE2L3 UBE2L6 UBE2M UBE2N UBE2R2 UBE2V1 UBE2V2 UBE2Z UBE4A UBFD1 UBL4A UBL5 UBLCP1 UBQLN2 UBXN1 UCHL3 UCHL5 UFC1 UFD1 UFM1 UGDH UGGT1 UGP2 UGT2B4 UMPS UNC119B UNC45A UPF1 UPK1B UPK3BL1 UQCRC2 URM1 UROD USO1 USP14 USP15 USP4 USP47 USP5 USP8 USP9X VAC14 VAMP8 VAPA VAPB VARS1 VASP VAT1 VAV1 VAV2 VBP1 VCL VCP VDAC1 VEGFC VILL VIM VMO1 VPS13C VPS16 VPS25 VPS26A VPS26B VPS26C VPS28 VPS29 VPS35 VPS36 VPS37B VPS4A VPS4B VSIG10L VTN VWA1 VWA5A WARS1 WASF2 WASHC3 WASL WBP2 WDFY1 WDR1 WDR13 WDR44 WDR77 WFDC2 WIPI2 WNK2 WRAP73 XDH XPNPEP1 XPO1 XPO7 XPOT XRCC5 XRCC6 XYLB XYLT1 XYLT2 YAP1 YARS1 YBX1 YBX3 YKT6 YWHAB YWHAE YWHAG YWHAH YWHAQ YWHAZ ZC3HAV1 ZFAND1 ZFYVE19 ZG16B ZNF185 ZPR1 ZYX
